Paper: PMC8878225
Source: Rummagene, which extracts columns of genes from supplementary tables. Genes are given as human symbols even where the study used another organism, and not in the table's order.

Column: pharmaceutics-14-00234.nxml--Potential_Target
Caption: Selected targets with literature support are discussed below and highlighted in **Table 6**  Literature support of selected drug target candidatesDRD1HIF1ANADCY9NDUFS4SMAD7TGFBR2FGFR10PPSMB8IL-21RLTBRNR0B2FosQPRTMAGED1PPP2R1ATBK1TCF7L2ATP5A1FADDNFE2L2
Genes (17): ADCY9, ATP5F1A, DRD1, FADD, HIF1AN, LTBR, MAGED1, NDUFS4, NFE2L2, NR0B2, PPP2R1A, PSMB8, QPRT, SMAD7, TBK1, TCF7L2, TGFBR2
